Source: Rummagene, which extracts columns of genes from supplementary tables. Genes are given as human symbols even where the study used another organism, and not in the table's order.

Genes (76): DKK1, EPS8L3, TNFSF13, GJB3, GRB7, GJB1, LAMB3, ITGB4, PRSS3, CDCP1, PLTP, IGFBP6, ETS2, BIN1, CEACAM1, FERMT1, NT5E, TNFSF10, PRSS2, SLC6A6, ANXA9, MYD88, ITGA3, PPL, ETV4, MEST, C1orf116, CLDN3, TNK1, MT1E, CD44, ARPC1B, MYOF, IGFBP4, UGT1A1, GPR35, EMP1, EPS8L1, ST14, CLDN7, SORL1, EPHA1, RIN2, VIL1, USH1C, SHC1, PLEC, TACSTD2, IFI27, TCIRG1, STAT6, SLC16A5, CYB5R2, UGT1A3, SLC7A7, UGT1A6, TGFBI, ABCC3, ABCB6, CLDN4, RHOF, KLK6, DOK4, LAD1, PLPP2, RAB20, VIPR1, MST1R, SLC67A1, SCNN1A, PKP3, TM4SF1, LTBR, RAB17, STAP2, ACSL5
Column: 42003_2021_2014_MOESM4_ESM.xlsx-Supl_data_1-Common
Caption: with BFT, a microarray data subtraction comparison among the BFT-responsive CRC epithelial cell lines HT29/c**1**  Supplementary Data 1

Paper: PMC8121840
